Paper: PMC6734474
Source: Rummagene, which extracts columns of genes from supplementary tables. Genes are given as human symbols even where the study used another organism, and not in the table's order.

Column: 10194_2019_Article_989.nxml--GEN
Caption: number and the position of each gene in each chromosome are shown in Table **1**  Genes and SNPs studiedGenes related to glutamate homeostasisMEF2DLRP1MTDHEAAT2GRIK3Gene which encodes for CGRPCALCArs145837941Genes of the GABA systemGABREGABRQGABRA3rs2201169Genes which encode voltage dependant channelsSCN9AKCNS1P2RX7rs1718119Gene which encodes the D2 dopamine receptorDRD2(ANKK1)Gene of the 5-HT2C serotonin receptorHTR2CGenes of the TRP familyTRPV1rs222747rs222741TRPV3TRPM8Other genes studiedWFS1TGFBR2MTHFR
Genes (19): CALCA, GABRA3, GABRE, GABRQ, GRIK3, HTR2C, KCNS1, LRP1, MEF2D, MTDH, MTHFR, P2RX7, SCN9A, SLC1A2, TGFBR2, TRPM8, TRPV1, TRPV3, WFS1
